Paper: PMC10240151
Source: Rummagene, which extracts columns of genes from supplementary tables. Genes are given as human symbols even where the study used another organism, and not in the table's order.

Column: CJP2-9-273-s002.pdf-11-Unnamed_0
Caption: primary tumors with no prior therapy. Clinicopathological information is listed in supplementary material, Table **S1**  Supplementary materials and methods Supplementary results Figure S1. Consecutive sections of TMA1 stained with eAf1521, polyclonal ADPr‐specific antibody, anti‐poly‐ADPr antibody, Af1521 macro (WT)‐pan‐ADPr binding reagent, and WWE (poly‐ADPr) binding reagent Figure S2. Correlations of immunohistochemical staining between eAF1521 and ADPr‐specific antibody in ccRCC on TMA1 Figure S3. Cytoplasmic and nuclear ADPR patterns in RCC Figure S4. TMA spots from consecutive sections of RCC with negative cyADPR and moderate to strong mitochondrial staining (ATP5A) Figure S5. cyADPR signals and patient outcome in ccRCC analyzed on TMA1 and TMA2 Figure S6. Nuclear ADPR signals and patient outcome in ccRCC and pRCC analyzed on TMA1 and TMA2 Figure S7. PARP1 expression and its correlation with nuclear ADPR and pathological prognostic parameters Table S1. Clinicopathological parameters of two RCC patient cohorts  Click here for additional data file
Genes (10): BARD1 BRCA2 SETD2 PALB2 PBRM1 ARID1A BAP1 BRIP1 BRCA1 PARP1

Column: CJP2-9-273-s001.xlsx-Tumor_1-Unnamed_3
Caption: data of the 39 selected ccRCC are shown in supplementary material, Tables S6 and **S7**  Table S7. Sequencing data of the 39 selected ccRCCs Table S8. Mutation frequencies of selected genes involved in DNA repair, histone modulation, and chromatin regulation  Click here for additional data file
Genes (6): BRD4 H3-3A PBRM1 SETD2 IRS2 VHL

Column: CJP2-9-273-s001.xlsx-Tumor_2-GENE
Genes (13): ALK VHL ERCC4 ERBB2 ARID1A PALB2 CREBBP PARP1 ZNF217 POLE KDM5C DIS3 PDCD1LG2

Column: CJP2-9-273-s001.xlsx-Tumor_3-GENE
Genes (8): ZNF703 NOTCH1 STK11 MAP3K1 ASXL1 ARID1A MAPK1 VHL

Column: CJP2-9-273-s001.xlsx-Tumor_4-GENE
Genes (7): SGK1 CUL4A PBRM1 KDR WT1 VHL SETD2

Column: CJP2-9-273-s001.xlsx-Tumor_5-GENE
Genes (7): CCND2 VHL AURKB ZNF703 PARP1 CDKN1A AXL

Column: CJP2-9-273-s001.xlsx-Tumor_6-GENE
Genes (8): SETD2 SPEN KDR VHL FBXW7 MAP3K1 MED12 PBRM1

Column: CJP2-9-273-s001.xlsx-Tumor_7-GENE
Genes (9): RB1 PIK3CA VHL ALK CD70 TIPARP FGFR1 LTK CASP8

Column: CJP2-9-273-s001.xlsx-Tumor_8-GENE
Genes (7): AXIN1 XRCC2 FANCL KRAS RICTOR VHL MEF2B

Column: CJP2-9-273-s001.xlsx-Tumor_9-GENE
Genes (13): EP300 GID4 MTOR KRAS KEAP1 CSF1R PBRM1 ROS1 NTRK1 TSC1 EPHB1 VHL NOTCH1

Column: CJP2-9-273-s001.xlsx-Tumor_10-GENE
Genes (5): IKBKE ARID1A PMS2 BAP1 ZNF217

Column: CJP2-9-273-s001.xlsx-Tumor_11-GENE
Genes (5): ERBB2 FANCA VHL NOTCH1 RET

Column: CJP2-9-273-s001.xlsx-Tumor_12-GENE
Genes (12): PBRM1 VHL KDR NTRK1 ZNF217 ARID1A FANCL SMARCA4 CEBPA GATA4 FGFR1 MSH3

Column: CJP2-9-273-s001.xlsx-Tumor_14-GENE
Genes (10): PIK3CA MST1R PBRM1 GNA13 VHL PIK3C2B ARID1A FGFR3 VEGFA TP53

Column: CJP2-9-273-s001.xlsx-Tumor_15-GENE
Genes (8): TET2 KDR FANCG RPTOR JAK3 RB1 RAD51D MTOR

Column: CJP2-9-273-s001.xlsx-Tumor_16-GENE
Genes (14): FGFR2 KDM5A JAK1 VHL RPTOR STAT3 APC BRCA1 SETD2 TET2 RNF43 BAP1 CDK6 IGF1R

Column: CJP2-9-273-s001.xlsx-Tumor_18-GENE
Genes (9): EPHA3 VHL ZNF703 NOTCH2 PBRM1 APC EPHB1 SETD2 PMS2

Column: CJP2-9-273-s001.xlsx-Tumor_19-GENE
Genes (12): NF2 KEL MYC EP300 SPEN BAP1 POLE MYCL VHL H3-3A BRCA2 SETD2

Column: CJP2-9-273-s001.xlsx-Tumor_20-GENE
Genes (13): ALK PBRM1 PTEN RB1 CUL4A PIK3R1 SETD2 PIK3CA NSD3 VHL PDGFRA GNAS ERBB2

Column: CJP2-9-273-s001.xlsx-Tumor_21-GENE
Genes (5): TP53 IKZF1 ROS1 GATA6 SMARCA4

Column: CJP2-9-273-s001.xlsx-Tumor_22-GENE
Genes (6): VHL AXIN1 KLHL6 CSF1R TSC1 BAP1

Column: CJP2-9-273-s001.xlsx-Tumor_23-GENE
Genes (6): PBRM1 SETD2 BAP1 VHL KDR BCORL1

Column: CJP2-9-273-s001.xlsx-Tumor_24-GENE
Genes (12): ESR1 SMARCA4 KMT2A TERT VHL TP53 GNAS CASP8 SMAD4 CD22 BCL6 TSC1

Column: CJP2-9-273-s001.xlsx-Tumor_25-GENE
Genes (16): TET2 RAD51B GATA3 CUL3 BRIP1 H3-3A NOTCH2 SETD2 VHL NTRK1 HNF1A MYCN BRD4 SPEN CD22 POLE

Column: CJP2-9-273-s001.xlsx-Tumor_26-GENE
Genes (11): KEL PBRM1 AURKA ZNF217 VHL PTEN GNAS SPOP RNF43 TP53 SETD2

Column: CJP2-9-273-s001.xlsx-Tumor_27-GENE
Genes (10): PIM1 NKX2-1 PTEN ROS1 CDK12 PBRM1 KDR HSD3B1 BRIP1 SETD2

Column: CJP2-9-273-s001.xlsx-Tumor_28-GENE
Genes (20): KEL ATRX FGFR1 ZNF703 EZH2 CDKN2A XRCC2 EPHB4 TERT HGF CDK6 MET PBRM1 SMO VHL BRAF GRM3 CDKN2B GABRA6 CREBBP

Column: CJP2-9-273-s001.xlsx-Tumor_29-GENE
Genes (8): BAP1 NF1 TSC1 VHL NOTCH1 BARD1 MAF SPEN

Column: CJP2-9-273-s001.xlsx-Tumor_30-GENE
Genes (9): PBRM1 MET BAP1 IDH2 PMS2 PDK1 KEL VHL CDH1

Column: CJP2-9-273-s001.xlsx-Tumor_31-GENE
Genes (6): AXL VHL PBRM1 TET2 BAP1 ABL1

Column: CJP2-9-273-s001.xlsx-Tumor_32-GENE
Genes (13): RAD51D BAP1 PBRM1 CTCF ARID1A KMT2A KDM5C IRF4 PTEN ERCC4 VHL FOXL2 ASXL1

Column: CJP2-9-273-s001.xlsx-Tumor_33-GENE
Genes (14): PBRM1 TENT5C MAP3K13 CDKN2B PDGFRB VHL TP53 CDKN2A MTOR ERG MTAP TNFAIP3 KDM5A TSC1

Column: CJP2-9-273-s001.xlsx-Tumor_34-GENE
Genes (5): MSH3 SPEN EPHB4 CDK12 RPTOR

Column: CJP2-9-273-s001.xlsx-Tumor_35-GENE
Genes (8): SETD2 MET MYCN NOTCH1 VHL MAP3K1 BTK FUBP1

Column: CJP2-9-273-s001.xlsx-Tumor_36-GENE
Genes (8): MAP3K1 WT1 TSC1 VHL JAK2 MYCN BRCA2 BAP1

Column: CJP2-9-273-s001.xlsx-Tumor_37-GENE
Genes (10): RPTOR DOT1L PBRM1 MDM4 ALK MRE11 MSH2 STK11 NF2 VHL

Column: CJP2-9-273-s001.xlsx-Tumor_38-GENE
Genes (7): PBRM1 SETD2 KIT VHL TBX3 STAG2 PTEN
